Paper: PMC13626821
Gene lists read by software from the paper's tables and supplementary files (Rummagene). Names were converted to human gene symbols, whatever the organism studied; row order is not kept.

Column: jci-136-201406-s021.pdf-1-Gene_name
Genes (6): ANXA2, CLEC7A, LGALS3, LPL, S100A11, SERPINA12

Column: jci-136-201406-s021.pdf-3-Antibody
Genes (10): ANXA1, GAPDH, HMGCR, IL1B, LDLR, MBTPS1, MBTPS2, NLRP3, S100A11, SREBF2
